Source: Rummagene, which extracts columns of genes from supplementary tables. Genes are given as human symbols even where the study used another organism, and not in the table's order.

Genes (19): ANKRD54 APOBEC3B CBL CCNA2 CCNB1 DDIT3 HERPUD1 HSPA13 HSPA5 IL2RB MORC3 NDUFV3 NF2 PCNA RAD17 SEZ6 TMEM50B VPS26C ZNF280A
Column: pone.0002066.s004.xls-Foglio1-n_A1
Caption: and Flag (Sigma, USA). The ChIP-PCR primers used for these experiments are reported in **Table S1**  (0.03 MB XLS)  Click here for additional data file

Paper: PMC2312324
